Paper: PMC10318051
Source: Rummagene, which extracts columns of genes from supplementary tables. Genes are given as human symbols even where the study used another organism, and not in the table's order.

Column: 41598_2023_37898_MOESM1_ESM.docx-0-Table_S1_Cuproptosis-related_genes
Caption: final cohort. According to previously published literature, 19 cuproptosis-related genes were identified (Supplementary Table **S1**)  Supplementary Tables
Genes (19): GCSH DBT ATP7A DLD LIPT2 ATP7B PDHB NFE2L2 CDKN2A GLS DLST FDX1 LIPT1 PDHA1 MTF1 SLC31A1 NLRP3 DLAT LIAS
